Paper: PMC11033280 (part 3 of 5)
Source: Rummagene, which extracts columns of genes from supplementary tables. Genes are given as human symbols even where the study used another organism, and not in the table's order.

Column: 41392_2024_1804_MOESM3_ESM.xlsx-Neu-gene
Genes (483): AASS, ABCA1, ABCA8, ABCD3, ABL2, ADAM19, ADAMTS8, ADARB1, ADARB2, ADD3, ADGRB3, ADGRG6, ADGRL3, ADK, ADRA1B, AFAP1L2, AGAP1, AHCTF1, AHNAK, AK5, AKAP12, AKAP7, AKT3, ALCAM, ALDH1A1, ALK, AMBRA1, ANGPTL4, ANK2, ANK3, ANKDD1A, ANKRD10, ANKRD28, ANKRD33B, ANTXR1, ANXA1, ANXA2, AP1S2, APBA1, APCDD1, ARAP2, ARHGAP1, ARHGAP15, ARHGAP20, ARHGAP24, ARHGAP39, ARHGAP42, ARHGAP5, ARHGEF26, ARHGEF6, ARMCX4, ARNT2, ARSG, ASAP2, ASPA, ASPH, ASTN2, ATG13, ATL1, ATOH8, ATP2B1, AXL, BACH1, BACH2, BBS2, BCL2, BCR, BEST1, BIN3, BMPR1B, C10orf90, C12orf76, C1orf198, C1orf21, C3orf70, CA3, CAB39L, CABLES1, CADM1, CADM2, CADM3, CAMTA1, CBFB, CDC42EP5, CDH19, CDHR3, CDK19, CDYL, CECR2, CHD7, CHL1, CHST9, CIT, CLASP2, CLIC4, CLMN, CLSTN2, CNKSR3, CNN3, CNTFR, CNTN4, COBL, COL16A1, COL18A1, COL21A1, COL28A1, COL5A1, COL5A3, COMT, CORO2B, CPPED1, CREB3L2, CREB5, CSMD2, CTDSPL, CTNNA1, CTNND2, CTXND1, CXXC5, CYP27C1, CYP7B1, DAAM2, DAG1, DENND2A, DGKB, DGKG, DIP2B, DIP2C, DISC1, DNAJC6, DOCK5, DOCK7, DPY19L3, DPYSL2, DST, EBF4, EHBP1, ELMO1, ELN, EPB41L2, EPHA7, ERBB2, ERBB3, ERBIN, EYA2, FADS1, FADS2, FAM135B, FAM184A, FAM193B, FAM228B, FARP2, FGF2, FIGN, FMNL2, FOXO1, FRMD4A, FRMD5, FRMD6, FSTL3, FXYD7, GAB1, GALNT15, GALNT2, GALR1, GAS2L3, GBP2, GFRA1, GINS3, GLDN, GLI3, GLIPR2, GLIS3, GNG2, GPC4, GPD2, GPM6B, GPR137B, GPR155, GPR173, GPSM2, GPT2, GPX3, GRAMD2B, GRIA1, GRIA3, GRIK2, GRIK3, GRIK5, GULP1, HAND2, HDAC4, HIP1, HIVEP3, HMCN1, HS3ST2, HS3ST3A1, HS6ST3, HSP90AA1, HSPA12A, HUNK, HYCC1, IFNGR2, IGF2BP2, IGSF11, IKZF2, IL1RAP, IL1RAPL1, IL1RAPL2, INPP5F, INSC, IQGAP2, IRS2, ITGA11, ITGA2, ITGB1BP1, ITGB4, ITGB8, ITIH5, JAG1, JAKMIP2, JHY, KANSL1L, KAT2B, KATNAL1, KCNH8, KCNK5, KCNMA1, KCNMB4, KCNS3, KCTD1, KCTD3, KCTD9, KHDRBS3, KIAA1217, KIAA1671, KIF13B, KIRREL3, KLF9, KLHL29, L1CAM, LAMA3, LATS2, LGI4, LGR4, LHFPL2, LMTK1, LONRF1, LPAR1, LRCH3, LRP6, LRRC38, LRRC4C, LRRC7, LRRC8B, LRRTM4, LYPD6, LYST, MAL, MAML3, MAMLD1, MAP1B, MAP4, MAP4K5, MAPK1, MARCHF1, MARCHF2, MARCKS, MAST3, MATN2, MB21D2, MBOAT2, MEGF10, MEGF9, MFAP3L, MICALL2, MMP17, MMP28, MOXD1, MTHFD1L, MVB12B, MYO1E, MYO5A, MYOT, MYRIP, NAV2, NCAM1, NCAM2, NEDD4L, NEGR1, NEK6, NFATC2, NGFR, NIBAN2, NIM1K, NKAIN2, NKAIN3, NLGN4X, NOD1, NPNT, NR4A2, NRG1, NRN1, NRXN1, NRXN3, NTM, OGFRL1, OPHN1, OTUD7B, P2RX7, P3H2, PAPPA, PAPSS2, PARD3B, PCBP3, PCGF5, PCSK2, PDE4D, PDE8A, PDE9A, PDGFA, PFKFB3, PGM2L1, PHACTR4, PHLDB1, PIGU, PIP4K2A, PKD2, PLAT, PLCB1, PLCE1, PLCH1, PLEKHA4, PLEKHG1, PLPP1, PLSCR4, PLXNA4, PMEPA1, PMP22, POLR2F, PPCDC, PPFIBP2, PPM1B, PPP2R2B, PRIMA1, PRKCA, PRKD1, PRPSAP1, PRRG4, PRSS23, PTBP2, PTK2, PTPN13, PTPRE, PTPRF, PTPRJ, PTPRS, PTPRZ1, PXK, QTMAN, RAB10, RADIL, RALGPS2, RALYL, RAP1GAP2, RASA3, RASGEF1C, RASSF4, RC3H1, RCAN3, RELN, RETREG1, RFTN2, RGMB, RHAG, RNF130, RNF157, RORB, RPGR, RRAS2, RXRG, SAMD4B, SAMHD1, SAT1, SCCPDH, SCD5, SCN7A, SCN9A, SCRN1, SDK2, SECISBP2L, SEMA3B, SEMA3C, SEMA4B, SEMA6D, SH3BP5, SH3PXD2A, SH3PXD2B, SH3RF3, SHC4, SHISA9, SIK3, SIPA1L1, SIPA1L2, SLC22A23, SLC2A9, SLC35F1, SLC44A1, SLC44A2, SLC5A7, SLIT2, SLITRK2, SMURF1, SNCA, SNTB1, SORCS1, SORCS2, SORCS3, SOX10, SOX13, SOX4, SOX6, SPATA6, SRCIN1, ST6GALNAC2, ST6GALNAC5, STARD13, STARD9, STK17A, STK32A, SUPT3H, SYBU, SYN3, SYT11, TAOK1, TCP11L1, TEAD1, TENM3, TET1, TGFBR2, TLE1, TMEM132B, TMEM176B, TMEM50B, TMEM71, TMOD2, TNFRSF19, TNK2, TNRC6B, TOX, TPCN2, TPST1, TRABD2B, TRHDE, TSC22D3, TSPAN11, TSPAN5, TTC39C, TTLL7, TUBA1A, TULP3, UBASH3B, UGCG, USP32, USP33, USP53, USP6NL, WIPF1, WSB1, XKR4, XKR6, XYLT1, ZBTB38, ZBTB44, ZC2HC1A, ZC3H12C, ZEB2, ZFYVE28, ZNF536, ZNF638, ZNF652, ZNRF2, ZSWIM6

Column: 41392_2024_1804_MOESM3_ESM.xlsx-Peri-Unnamed_0
Genes (263): ABCA5, ABCC9, ABLIM2, ABO, ACTA2, ADAMTS12, ADAMTS4, ADCY3, ADORA2B, AGAP2, AGMO, AGT, ALPK1, ANGPT2, ANO1, AP2A1, ARHGAP17, ARHGAP44, ARHGAP6, ARHGEF17, ARHGEF7, ASPN, ASTN1, BBX, BCAS3, BMP5, C1QTNF1, C2CD2, CACNA1H, CACNA2D1, CALD1, CAMK2N1, CBFA2T3, CCDC102B, CCDC92, CD38, CDH6, CDON, CLIP2, CLTCL1, COL14A1, COL27A1, COLGALT2, COPG2, COX4I2, CPE, CRISPLD2, CRMP1, CRTC3, CSPG4, CYGB, CYSLTR2, CYTH3, DAB1, DCBLD1, DCLK2, DENND2B, DENND5A, DIAPH2, DLC1, DLG5, DNAI4, DNMBP, DSCAML1, ECM2, EDA, EDNRA, EGFLAM, ELOVL2, ELOVL5, ENOX1, ENPEP, ENPP1, ENSA, EPHX1, EPN2, EPS8, EVI2B, EZR, FAM13A, FAM13C, FAM162B, FAM241A, FBLIM1, FERMT2, FGF1, FHL5, FRMD3, GABBR1, GABBR2, GGT5, GJC1, GPHN, GPR161, GPR176, GRID1, GUCY1A1, GUCY1A2, GUCY1B1, HGF, HIP1R, HMGCLL1, HNRNPU, HS3ST3B1, IGFBP7, IL34, IMMP2L, IMPA2, IRAG1, ITGA7, ITGB1, JMJD1C, KCNAB1, KCNE4, KCNJ8, KCNQ3, KIF16B, KIRREL1, KLHL23, KLK10, LAMA4, LHFPL6, LIN7A, LIPA, LMOD1, LPP, LZTS1, MAN1C1, MAP3K5, MAP4K4, MAPRE3, MARK1, MCAM, MEIS3, MEOX2, MICU3, MMP16, MOCS1, MPRIP, MTCL2, MTHFD2, MUC3A, MYL9, MYLK, MYO1B, MYO1D, MYOF, NAA38, NAB1, NAP1L1, NBEAL1, NCOR2, NDRG2, NF1, NFASC, NFATC4, NFIB, NGF, NHS, NID1, NMD3, NOTCH3, NR2F2, NR3C1, OLFM2, OR2H2, OSBPL10, P2RX3, PAMR1, PARD3, PARVA, PAWR, PBX1, PDE1C, PDGFRB, PDIA5, PHF21A, PLCB4, PLEKHG2, PLEKHG3, PLOD1, POU6F2, PPARG, PPM1E, PPM1L, PRKG1, PROCR, PRXL2A, PTEN, PTH1R, PTPN9, PTPRA, PTPRK, RABL6, RAD51B, RBPMS, REV3L, RGS5, RIMS1, RIPOR3, RNF152, RNF180, ROCK2, RSU1, S1PR3, SCN3A, SCN4B, SEMA5B, SEPTIN7, SH3RF1, SHISA6, SLC12A2, SLC16A12, SLC1A2, SLC25A25, SLC38A11, SLC38A2, SLC6A1, SLC6A16, SNX31, SOCS5, SOX5, SPECC1, SPRY4, SREBF2, STAC, STARD8, STK31, STUM, STXBP4, SYNPO2, TBX2, TCAIM, TEAD3, TESC, TFPI2, TGFB3, THBS4, THSD7B, TLE2, TMC4, TMEM165, TMEM273, TMEM87B, TNFRSF21, TNS1, TRAK1, TRPC4, TRPC6, TTC7B, UBA2, UBE2E1, UPB1, VAV2, VPS13D, VSTM4, WNT5B, YAP1, ZCCHC14, ZCCHC24, ZFAND3, ZFHX3, ZNF532

Column: 41392_2024_1804_MOESM3_ESM.xlsx-Peri-gene
Genes (474): A2M, ABCA5, ABCC9, ABLIM2, ABO, ACER2, ACTA2, ADAMTS12, ADAMTS4, ADAMTS9, ADAMTSL3, ADAP2, ADARB2, ADCY3, ADCY5, ADCY6, ADGRB3, ADGRF5, ADGRL3, ADIRF, ADORA2B, AFAP1L2, AGAP1, AGAP2, AGMO, AGT, ALPK1, ANGPT1, ANGPT2, ANKRD10, ANKRD33B, ANKS1A, ANKS1B, ANO1, AP2A1, APBB2, APOLD1, ARHGAP10, ARHGAP15, ARHGAP17, ARHGAP26, ARHGAP29, ARHGAP32, ARHGAP42, ARHGAP44, ARHGAP6, ARHGEF17, ARHGEF28, ARHGEF7, ASAP2, ASPN, ASTN1, BBX, BCAS3, BCL6, BMP5, BOC, C1QTNF1, C2CD2, C3orf70, CACNA1H, CACNA2D1, CALD1, CAMK2D, CAMK2N1, CBFA2T3, CCDC102B, CCDC92, CD36, CD38, CD44, CDC42BPA, CDC42EP4, CDH11, CDH6, CDON, CECR2, CERS6, CHD9, CHSY1, CLIP2, CLMN, CLTCL1, CMTM8, CNN3, CNTN4, COBLL1, COL14A1, COL1A2, COL23A1, COL27A1, COL3A1, COL4A2, COL5A1, COL5A3, COL6A2, COLGALT2, COPG2, COX4I2, CPE, CPM, CRIM1, CRISPLD2, CRMP1, CRTC3, CSPG4, CXCL12, CYGB, CYRIA, CYSLTR2, CYTH3, DAAM2, DAB1, DACH1, DCBLD1, DCLK2, DENND2A, DENND2B, DENND3, DENND5A, DGKB, DGKD, DGKH, DIAPH2, DLC1, DLG5, DNAI4, DNAJC6, DNMBP, DOCK11, DOCK6, DOK6, DPYSL2, DSCAML1, EBF1, EBF2, ECM2, EDA, EDNRA, EDNRB, EFHD1, EGFLAM, EHD2, ELOVL2, ELOVL5, EML4, ENOX1, ENPEP, ENPP1, ENSA, EPB41L1, EPHA3, EPHX1, EPN2, EPS8, ETS1, EZR, FADS2, FAM117A, FAM13A, FAM13C, FAM162B, FAM241A, FARP1, FAT1, FBLIM1, FBLN1, FERMT2, FGD4, FGF1, FHL5, FIGN, FNBP1L, FOXN2, FRMD3, GABBR1, GABBR2, GAS6, GGT5, GJC1, GNAI1, GPHN, GPR161, GPR176, GPRIN3, GRID1, GRK3, GRK5, GUCY1A1, GUCY1A2, GUCY1B1, HEYL, HGF, HIF1A, HIP1, HIPK2, HMGCLL1, HNRNPU, HS3ST3B1, HSPA12A, IGF2R, IGFBP7, IL1R1, IL34, IMMP2L, IMPA2, INPP4B, IRAG1, ITGA1, ITGA7, ITGB1, ITIH5, ITPR1, JAG1, JMJD1C, KALRN, KCNAB1, KCNE4, KCNJ8, KCNQ3, KHDRBS3, KIF16B, KIRREL1, KITLG, KLHL23, LAMA3, LAMA4, LDLRAD3, LHFPL6, LIN7A, LIPA, LMOD1, LPP, LRIG1, LZTS1, MAML2, MAN1C1, MAP1B, MAP2, MAP3K5, MAP4K4, MAPK10, MAPRE3, MARK1, MCAM, MCU, MEF2C, MEIS3, MEOX2, MFGE8, MGLL, MICAL2, MICU3, MKLN1, MLLT3, MLLT6, MMP16, MOCS1, MPRIP, MTCL2, MTHFD2, MUC3A, MYL9, MYLK, MYO1B, MYO1D, MYOF, NAA38, NAB1, NAP1L1, NBEAL1, NCAM2, NCK2, NCOR2, NDRG2, NES, NEURL1B, NF1, NFASC, NFATC4, NFIB, NGF, NHS, NHSL2, NID1, NLGN1, NMD3, NOTCH3, NR2F2, NR3C1, NRP1, OLFM2, OSBPL10, OSMR, P2RX3, P2RY14, PACSIN2, PAG1, PAMR1, PARD3, PARP8, PARVA, PAWR, PBX1, PCDH17, PDE10A, PDE1A, PDE1C, PDE5A, PDE7B, PDE8A, PDGFRB, PDIA5, PDZD2, PELI2, PGM5, PHF21A, PLA2G5, PLCB4, PLCE1, PLCL1, PLEKHG2, PLEKHG3, PLOD1, PLXDC1, PMEPA1, POU6F2, PPARG, PPM1E, PPM1L, PPP1R12A, PREX2, PRKG1, PROCR, PRRX1, PRXL2A, PTEN, PTH1R, PTK2, PTPN12, PTPN13, PTPN9, PTPRA, PTPRK, QTMAN, RABL6, RAD51B, RALGPS2, RAPGEF2, RAPGEF5, RAPH1, RASAL2, RASGRP2, RB1, RBMS3, RBPMS, RCAN2, RERG, REV3L, RFX3, RGL3, RGS16, RGS5, RIMS1, RIPOR3, RNF152, RNF180, RNF24, ROCK2, RSU1, RUFY3, RUNX1T1, S1PR3, SCN3A, SCN4B, SCN7A, SEC24D, SEMA5A, SEMA5B, SEPTIN11, SEPTIN7, SEPTIN9, SETBP1, SGIP1, SGMS1, SH3KBP1, SH3RF1, SHISA6, SLC12A2, SLC16A12, SLC1A2, SLC25A25, SLC38A11, SLC38A2, SLC39A11, SLC6A1, SLC6A16, SMOC2, SNRK, SNX31, SOCS5, SOX13, SOX5, SPARC, SPARCL1, SPECC1, SPRED1, SPRED2, SPRY4, SPTBN1, SREBF2, ST3GAL5, STAC, STARD8, STAT4, STEAP4, STK3, STK39, STUM, STXBP4, SUSD4, SYNPO2, SYTL2, TACC1, TBC1D2B, TBX2, TCAIM, TCF7L1, TEAD2, TEAD3, TESC, TFPI, TGFB3, THBS4, THSD7B, TIMP3, TJP1, TLE1, TLE2, TMC4, TMEM165, TMEM184B, TMEM273, TMEM87B, TNFRSF21, TNS1, TRAK1, TRERF1, TRPC4, TRPC6, TTC7B, UBA2, UBE2E1, UGCG, UNC5C, UPB1, UTRN, VASP, VAV2, VIPR1, VPS13D, VSTM4, WDFY2, WNT5B, YAP1, ZBTB46, ZCCHC14, ZCCHC24, ZEB1, ZEB2, ZFAND3, ZFHX3, ZNF532, ZNRF2

Column: 41392_2024_1804_MOESM3_ESM.xlsx-SMC-gene
Genes (404): A2M, ACTA2, ACTG2, ACTN1, ACVR1B, ADAMTS1, ADAMTS10, ADAMTS4, ADAMTS9, ADAP2, ADCY3, ADCY5, ADGRA2, ADIRF, AEBP2, AFF3, AGMO, AKAP12, ANGPT1, ANKRD29, ANKS1B, ANO1, ANTXR1, APBB2, ARHGAP10, ARHGAP17, ARHGAP42, ARHGAP44, ARHGAP6, ARHGEF10L, ARHGEF17, ARHGEF7, ARID5B, ARMC2, ARMCX4, ATP10A, ATP1A2, ATP2B4, ATP8B1, AXL, B3GALNT2, BACH1, BCAM, BCAS3, BEND7, BMP1, BTBD9, C1QTNF1, C3orf70, CACNA1A, CACNA1C, CACNA1H, CACNB2, CALD1, CAMK2G, CARMIL1, CC2D2B, CCDC190, CCDC3, CDC14B, CDH6, CHRM3, CHSY1, CLMN, CLTCL1, CNN1, CNNM2, CNTN4, COBLL1, COL14A1, COL18A1, COL27A1, COL4A1, COL4A2, COL4A5, COL6A2, CPE, CRIM1, CRISPLD2, CRTC3, CSNK1A1, CSPG4, CSRNP3, CSRP1, CTDSPL, CYP7B1, DAAM2, DENND2B, DGKB, DGKG, DGKH, DIPK1A, DLC1, DLGAP4, DMPK, DNAJC6, DOCK10, DOCK8, DSTN, DTNA, EBF1, ECM2, EDIL3, EDNRA, EEPD1, EFHD1, ELN, ENAH, ENPEP, ENTPD1, EOGT, EPHA3, EPS8, ETV6, FAM107B, FAM168A, FAT1, FBLIM1, FBXO32, FGF1, FHL5, FILIP1, FLNA, FMO4, FRK, FRMD4A, FRY, FSTL4, GAREM1, GJC1, GNAI1, GPC6, GPR176, GPR20, GPRC5C, GRID1, GRIK5, GRIP2, GUCY1A1, GUCY1B1, HABP4, HEYL, HIF1A, HIP1, HIPK2, ID4, IGFBP4, IGFBP7, IL1RAPL2, INPP5A, IRAG1, ISYNA1, ITGA1, ITGA3, ITGA7, ITGA8, ITGB5, ITPK1, ITPR1, JADE1, JAG1, JPH2, KALRN, KANK2, KCNAB1, KCNB1, KCNMA1, KCNMB1, KCNQ4, KCTD1, KIAA0232, KIF13A, KIRREL1, KLF9, KLHL23, L3MBTL4, LAMA3, LAMA5, LASP1, LBH, LCLAT1, LDLRAD3, LGR6, LMOD1, LPP, LRRC8B, MAML3, MAP1B, MAP2, MAP3K20, MAP3K5, MAP7, MAPRE2, MARK1, MBNL1, MCAM, MCU, MEF2C, MEF2D, MEOX2, MICAL1, MICAL2, MICU3, MIPOL1, MOB1B, MPP7, MRTFB, MSRB3, MTHFD1L, MTHFD2, MYH11, MYL9, MYLK, MYO1D, MYO1E, MYOCD, MYOF, NBEAL1, NCALD, NDFIP1, NET1, NFASC, NHS, NOTCH3, NPNT, NR2F2, NR4A1, NRIP2, NT5DC1, NTF3, NTN4, NTRK2, NTRK3, NUDT4, OAZ2, OPCML, OSBPL10, P3H2, PACSIN2, PARD6B, PARM1, PAWR, PCBP3, PCED1B, PCGF5, PCP4L1, PDE1A, PDE3A, PDE5A, PDGFA, PDGFRB, PDIA5, PDLIM3, PDLIM7, PDZRN4, PELI1, PELI2, PHLDB2, PIP4K2A, PIP5K1B, PLA2G5, PLCB1, PLCE1, PLD5, PLEKHG3, PLEKHO1, PLS3, POGZ, PPFIA2, PPM1E, PPM1L, PPP1R12A, PPP1R12C, PPP2R5A, PRDM16, PRKG1, PRMT9, PRUNE2, PTCHD1, PTEN, PTH1R, PTP4A3, PTPRG, PTPRK, PWWP2A, R3HDM1, RAB11FIP1, RAB20, RAB27A, RABGAP1, RANBP3L, RAPGEF5, RASAL2, RASL12, RASSF3, RBPMS, RBPMS2, RCAN2, REEP1, RELL1, RFX2, RGL3, RGS6, RGS7BP, RIC1, RIPOR2, RIPOR3, RNF152, RNF180, ROCK1, ROCK2, RUSC2, S1PR3, SACS, SCN3A, SDK1, SEMA5B, SEPTIN7, SESN3, SETBP1, SH3BGRL, SH3RF3, SIK3, SLC22A3, SLC24A3, SLC25A25, SLC38A11, SLC39A11, SLC4A7, SLC6A1, SLC6A9, SLC7A2, SLCO3A1, SLIT3, SMARCD3, SMOC2, SMURF1, SNTB1, SORBS1, SORT1, SOX13, SOX5, SPARCL1, SPECC1, SPEG, SPTB, SSBP2, SSBP3, ST6GAL2, STK38L, STOX1, SUGCT, SUSD5, SUSD6, SYNM, SYNPO2, SYTL2, TAGLN, TBC1D1, TBL1X, TBX2, TCF7L1, TCF7L2, TEAD3, TENT4B, TLE1, TLN1, TMEM108, TMEM131L, TMEM184B, TMEM51, TMOD3, TNFAIP8, TNRC18, TNS1, TOX2, TPM1, TPM2, TPM4, TRABD2B, TRAF5, TRPC4, TRPC6, TSC22D1, TTLL7, TWSG1, UBA2, UBE2H, UNC5C, UTRN, VCL, VPS13D, WDFY2, WDR49, WFDC1, WTIP, XKR6, XYLT1, YAP1, ZBTB7C, ZDHHC14, ZFHX3, ZNF385D, ZNF423

Column: 41392_2024_1804_MOESM4_ESM.xlsx-Sheet1-gene
Genes (581): ABCB1, ABCB9, ABCC1, ABCC4, ABLIM1, ABLIM3, ABR, ACACB, ACKR1, ACKR3, ACTN1, ADAMTS1, ADAMTS4, ADAMTS5, ADAMTS6, ADAMTS9, ADAMTSL1, ADD1, ADGRF5, ADGRG6, ADIPOR2, ADIRF, AFAP1, AFAP1L2, AGAP1, AGTPBP1, AIF1L, AIM2, ALPL, AMD1, ANKRD33B, ANKRD44, ANKRD6, ANKS1A, ANXA3, AOPEP, APOL3, ARHGAP18, ARHGAP23, ARHGAP24, ARHGAP29, ARHGEF17, ARHGEF28, ARID5B, ARK2C, ARL15, ARMH4, ARRB1, ARRDC2, ASAP3, ASRGL1, ATF7IP2, ATOH8, ATP13A3, ATP1A1, ATP2A3, ATP8A1, ATP8B1, AUTS2, BACH2, BCAR3, BCL2, BCR, BMERB1, BMP6, BNC2, BOC, BTNL9, C1QTNF1, C1orf21, CA4, CABP1, CACNA1C, CALCOCO2, CALCRL, CASZ1, CAV1, CC2D2B, CCDC3, CCDC85A, CCDC88C, CCND3, CCNY, CD300LG, CD34, CD36, CD55, CD82, CDH11, CDH13, CDK14, CDK19, CDK6, CDR2, CELF4, CEMIP2, CEP85L, CERK, CHN1, CHRM3, CHSY3, CLIC5, CLMN, CMIP, CMKLR1, CMTM8, CNKSR3, CNN3, COL15A1, COL25A1, COL6A2, COL8A1, CORO2B, CPAMD8, CPXM2, CRIM1, CRTAC1, CSGALNACT1, CTBP2, CTDSPL, CTNNBIP1, CTTNBP2NL, CXCL12, CYP4B1, CYTH3, DAB2IP, DACH1, DAPK1, DCLK1, DENND2A, DENND3, DEPP1, DEPTOR, DHRS3, DIAPH2, DIPK2B, DISC1, DLGAP1, DLL4, DNM3, DOC2B, DOCK9, DSCAML1, DTNA, ECE1, EDN1, EEF2K, EEPD1, EFNB2, EGFR, EGLN1, EHBP1L1, EHD4, ELK3, ELN, ELOVL7, EML4, EMP1, ENDOD1, ENG, ENTPD1, EPAS1, EPB41L2, EPB41L3, EPHA4, EPS8, ERC1, ESYT2, ETS2, ETV6, EXOC3L2, EXOC6, EXT1, EYA2, F8, FADS3, FAM135A, FAM171A1, FAM174B, FAR2, FARP1, FAT4, FBLN2, FBLN5, FBN1, FBXO34, FGD4, FGF2, FILIP1, FKBP5, FLNB, FLRT2, FLT1, FMO2, FOXN3, FOXO3, FOXP1, FRMD3, FRMD4A, FRMD4B, FUT8, GAB2, GALNT18, GCNT1, GCNT2, GFOD1, GIPC2, GJA5, GMDS, GNA14, GNAI1, GNB4, GOLM1, GPATCH2, GSE1, GUCY1A1, HBEGF, HECW2, HEG1, HERC1, HIF1A, HIF3A, HIP1, HIPK2, HMCN1, HRH1, HS3ST1, HSD17B12, HYCC1, ICAM1, ICAM2, IFT43, IGF1R, IGFBP4, IGFBP5, IGFBP7, IGSF22, IL1R1, IL33, IL4R, IL6ST, INSR, IQSEC1, IRAK2, ITGA1, ITGA3, ITGB4, ITGB5, ITPKB, ITPR1, JAG1, JUP, KCNB1, KCND3, KCNIP4, KCNMB4, KCNN3, KCNQ1, KDR, KIAA1217, KIAA1549, KIF13B, KIFC3, KSR1, LAMA2, LAMA4, LAMB1, LDLRAD3, LDLRAD4, LEF1, LHX6, LIMCH1, LITAF, LMCD1, LNX1, LPCAT2, LPL, LRRC8A, LRRFIP1, LSS, LTBP1, LTBP4, LYST, MALL, MAML2, MAML3, MAN1A1, MAP2, MAP4, MAP4K3, MAPKBP1, MARCHF3, MAST4, MCC, MCF2L, MCTP1, MCUB, MECOM, MERTK, MET, MFHAS1, MGLL, MINDY2, MLEC, MLLT3, MLPH, MMP28, MPPED2, MT-CO3, MT-CYB, MTHFD1L, MTURN, MTUS1, MXD4, MYO10, MYO5C, MYOF, MYRIP, NAALADL2, NAIP, NALF1, NAMPT, NAV2, NCALD, NCOA3, NCOR2, NDRG1, NDRG4, NEBL, NEDD9, NFKBIZ, NHERF2, NHSL3, NMT2, NOS1AP, NOS3, NOTCH4, NPAS2, NPIPB5, NR2F2, NRG3, NRP1, NRP2, NTRK2, NUAK1, NUP160, OCLN, OSBPL10, OSBPL1A, OSBPL5, P2RY8, P4HA1, PACSIN2, PALMD, PAPSS2, PARD3, PARVA, PBX1, PCDH17, PCNX1, PCSK5, PDCD4, PDE4D, PDGFB, PDIA5, PDZD2, PDZRN3, PECAM1, PELI1, PELI2, PGM5, PHACTR2, PIK3C2B, PKP4, PLA2G4C, PLAGL1, PLAT, PLCB4, PLCG2, PLCL2, PLD1, PLEKHA7, PLEKHG1, PLLP, PLPP1, PLS3, PLVAP, PLXDC2, PLXNA2, PPARG, PPFIBP1, PPFIBP2, PPM1H, PPM1L, PPP1R16B, PPP2R5A, PPP3CC, PRAG1, PRCP, PRDM16, PREX1, PRICKLE2, PRKD1, PRKX, PRSS23, PTAFR, PTGDR, PTGIS, PTPN14, PTPN5, PTPRE, PTPRJ, PXDN, RAB27A, RAB30, RAB3C, RAB8B, RABGAP1, RAI14, RALGAPA1, RALGAPA2, RAMP3, RANBP17, RAPGEF1, RAPGEF2, RAPH1, RARB, RASGRF2, RBM20, RDH10, RDX, RELL1, REV3L, RFLNB, RFTN1, RGCC, RGS16, RGS6, RHBDF2, RHOJ, RIMKLB, RNF144B, RNF152, RNF157, RNF180, RNF220, ROBO1, RORA, RPGR, RTN4RL1, RUNX1T1, SAMD12, SBNO2, SEC14L1, SELE, SELP, SEMA3D, SEMA3G, SEPTIN6, SESTD1, SETBP1, SGIP1, SH3BP5, SH3PXD2A, SH3PXD2B, SH3RF2, SH3RF3, SHISAL1, SHROOM2, SIDT1, SIPA1L2, SLC12A2, SLC14A1, SLC44A2, SLC45A4, SLC4A4, SLC4A7, SLC9C1, SLCO2A1, SLCO4A1, SMAD6, SNCAIP, SNRK, SNTB2, SNTG2, SNX9, SORBS1, SORBS2, SORBS3, SOX13, SOX5, SOX6, SPAAR, SPARCL1, SPECC1, SPNS2, SPRED2, SPSB1, SRGN, SSH1, SSUH2, ST3GAL1, ST8SIA4, ST8SIA6, STC1, STIM1, STK10, STXBP6, SULF1, SVIL, SYBU, SYNE1, SYNE2, SYNJ2, TACC1, TANC2, TBC1D1, TBC1D8, TBX3, TC2N, TCF15, TFPI, TGFBR2, TGFBR3, TGM2, THSD4, THSD7A, TIAM2, TIMP3, TLL1, TLN2, TM6SF1, TMC7, TMEM273, TMEM63A, TMTC2, TNNT3, TNS1, TNXB, TPM1, TPM3, TPO, TRABD2B, TRAK1, TRIM2, TRIM5, TSHZ2, TSPAN18, TSPAN2, TTC7A, TUSC3, UACA, UBE2E2, UCK2, UGCG, ULK4, UNC5B, UPP1, USP54, UTRN, VAV3, VCAM1, VEGFA, VEGFC, VGLL4, VWF, WARS1, WIPF3, WNT2B, WNT9B, WWTR1, ZBTB16, ZBTB7C, ZDHHC14, ZFPM2, ZFYVE28, ZMIZ1, ZNF160, ZNF385D, ZNF521, ZNF608

Column: 41392_2024_1804_MOESM8_ESM.xlsx-Sheet1-gene
Genes (646): A2M, ABCA6, ABCC1, ABI2, ABLIM2, ABO, ACE2, ACTN1, ADAM19, ADAMTS1, ADAMTS10, ADAMTS12, ADAMTS15, ADAMTS17, ADAMTS2, ADAMTS4, ADAMTS6, ADAMTS9, ADAMTSL2, ADAMTSL3, ADAP2, ADARB1, ADARB2, ADCY5, ADCY9, ADD3, ADGRL2, ADGRL3, ADH1B, ADORA2B, AEBP1, AFAP1, AFAP1L2, AGAP2, AGO2, AGTR1, AHCYL2, AHI1, AKAP12, ANK3, ANKRD33B, ANKRD44, ANKS1A, ANKS1B, ANTXR1, APBB2, APOD, APOLD1, ARHGAP10, ARHGAP26, ARHGAP28, ARHGAP42, ARHGAP44, ARHGAP6, ARHGEF17, ARHGEF28, ARHGEF3, ARHGEF6, ARHGEF7, ARL15, ARPC2, ARRB1, ARSG, ARSJ, ASAH1, ASAP2, ATP1A2, ATP9A, AUTS2, AXL, B4GALT1, BACE2, BACH2, BAG2, BBX, BCAS3, BCL2, BHLHE40, BICC1, BMP5, BOC, BTBD9, C1R, C1orf21, C3orf70, C7, CABLES1, CACNA1C, CACNA2D1, CACNB2, CALCRL, CAMK2D, CCDC102B, CCDC141, CCDC200, CCDC3, CCDC92, CD36, CD38, CD44, CD9, CDC42BPA, CDC42EP4, CDH6, CDK14, CEACAM19, CECR2, CELF2, CEP126, CERS6, CFH, CHD1, CHIC2, CHRM3, CHST15, CHSY1, CHSY3, CLIP2, CLMN, CLSTN2, CLSTN3, CMTM7, CNN1, COL14A1, COL18A1, COL1A1, COL1A2, COL23A1, COL27A1, COL4A1, COL4A2, COL4A3, COL4A4, COL5A3, COL6A1, COL6A3, COLGALT2, COPG2, CORO2B, COX4I2, CPE, CPEB4, CPM, CREB3L2, CREB5, CREM, CRIM1, CRISPLD2, CRLF1, CRTC1, CSPG4, CTDSPL, CTSC, CYGB, CYP7B1, CYSLTR2, CYTH3, DAAM1, DAAM2, DAB1, DACH1, DCBLD1, DCLK1, DCLK2, DDAH1, DENND1A, DENND2A, DENND2B, DENND3, DERA, DGKB, DGKD, DGKH, DIAPH2, DISC1, DLC1, DLG2, DMD, DNAJC6, DNMBP, DOCK6, DOK6, DSCAML1, DST, DYNC2H1, ECE1, EDA, EDNRB, EEF2K, EEIG2, EGFLAM, EGFR, ELL, ELL2, ELN, ELOVL2, EML4, ENAH, ENG, ENOSF1, ENPP1, EPB41L1, EPHA3, ETS1, ETS2, ETV6, EXT1, FAM162B, FAM241A, FAR2, FBN1, FERMT2, FGD4, FGF1, FGF10, FGF14, FGF18, FGF7, FGGY, FHIT, FHL2, FIGN, FLNB, FLRT2, FLT1, FNBP1L, FOSL2, FOXN2, FOXO3, FOXP1, FRAS1, FRMD3, FRMD4A, FSTL1, FTCDNL1, FYN, GABBR2, GADD45B, GALNT16, GALNT2, GAREM1, GAS6, GATA6, GHR, GJC1, GLIS3, GNA14, GNAI1, GPC6, GPHN, GPI, GPRIN3, GPX3, GRB10, GRID1, GRID2, GRK3, GUCY1A2, GUCY1B1, GULP1, HDAC9, HEYL, HIF3A, HMBOX1, HMCN1, HMCN2, HMGCLL1, HS3ST3B1, HSPA12A, ID4, IGF1R, IGF2BP2, IGFBP4, IGFBP5, IL1RAPL1, IL33, IL4R, IL6R, IMMP2L, IMPA2, INSIG2, IRAG1, IRF2, ITGA11, ITGB5, ITPKB, JAK3, KALRN, KANK3, KCNAB1, KCND2, KCNJ8, KCNQ3, KCNQ4, KCNT2, KCTD20, KIAA1217, KIF16B, KIF5C, KITLG, KLF9, KLHL13, KLHL23, KLHL25, KLHL29, KSR1, LAMA3, LARGE1, LBH, LDB2, LDLRAD3, LDLRAD4, LGR4, LHFPL6, LIMD1, LIPA, LITAF, LMCD1, LMNA, LMOD1, LPCAT3, LPL, LRFN5, LRIG1, LRRK1, LTBP1, LURAP1L, LZTS1, MACF1, MAGI1, MAMDC2, MAMLD1, MAOA, MAP1B, MAP3K5, MAP4K4, MAPRE2, MARCHF3, MAST4, MBP, MED13L, MEF2C, MEOX2, MFGE8, MGAT5, MICAL3, MKLN1, MOCS1, MPP7, MPPED2, MRTFB, MSRB3, MT-ATP6, MT-ND1, MTHFD1L, MTUS1, MUC3A, MX2, MYH11, MYO10, MYO1B, NAALADL2, NADK, NAMPT, NAV1, NBEAL1, NCKAP5, NCOR2, NDRG1, NDRG2, NES, NEURL1B, NEXN, NFIA, NFIB, NFIC, NFIL3, NGF, NGFR, NHS, NHSL1, NIBAN2, NID2, NKD1, NLGN1, NLN, NNMT, NOD1, NOVA1, NPAS3, NPY1R, NR1D2, NR3C2, NR4A1, NR4A2, NR4A3, NRP1, NRP2, NTN1, NTN4, NTRK2, NTRK3, NXN, OBSCN, OLFML2B, OSBPL9, OSMR, P2RX3, P2RY14, PACSIN2, PAG1, PALLD, PALM2AKAP2, PAMR1, PARD3, PARD3B, PARM1, PARVA, PBX1, PCBP3, PCDH17, PCDH9, PCED1A, PCSK5, PDE10A, PDE1C, PDE3A, PDE4B, PDE4D, PDE7B, PDE8A, PDGFA, PDIA5, PDK3, PDK4, PDLIM3, PDLIM7, PDZD2, PEAK1, PGAP1, PGM5, PHF14, PHKB, PI15, PID1, PKD2, PKIG, PLCB1, PLCE1, PLCL1, PLD5, PLOD1, PLOD2, PLPP1, PLXDC1, PMP22, POGZ, POU6F2, PPARG, PPARGC1B, PPFIA2, PPFIBP1, PPM1E, PPP1CB, PPP1R9A, PPP3CA, PRELID2, PREX2, PRMT2, PRRX1, PRRX2, PRTFDC1, PRXL2A, PSD3, PTEN, PTGIR, PTH1R, PTMA, PTP4A3, PTPN9, PTPRD, PTPRG, PTPRJ, PTPRK, PUM3, PXDN, R3HDM1, RAB23, RAB31, RAD51B, RALGPS1, RANBP17, RAPGEF2, RAPGEF5, RAPH1, RASA3, RASAL2, RB1, RBFOX1, RBM47, RBPMS2, RCC1, RCSD1, RGL3, RGS16, RGS5, RGS6, RHOJ, RIMS1, RIPOR3, RNF122, RNF144A, RNF217, RNMT, ROBO1, RORA, RPS6KA2, RUNX1, SAMD4A, SASH1, SCN3A, SCN7A, SDC2, SEMA5A, SEMA6D, SEPTIN11, SERPINB6, SGIP1, SH3BP2, SH3PXD2A, SH3PXD2B, SH3RF1, SH3RF3, SHISA6, SLC12A2, SLC16A12, SLC19A2, SLC1A2, SLC2A3, SLC2A9, SLC38A11, SLC38A2, SLC7A2, SLC7A5, SLC9A9, SLC9B2, SLFN11, SLIT3, SMURF1, SND1, SNRK, SNTB1, SNX9, SORBS1, SORBS3, SOX5, SOX6, SPARC, SPNS2, SPON1, SPRED1, SPRED2, SPRY1, SPTBN1, SREBF2, SSH1, SSH2, SSTR2, ST3GAL5, ST6GAL1, STAC, STAT3, STAT4, STK17A, STON2, STX2, SULF1, SUSD1, SUSD4, SVIL, SYNE2, SYNPO, SYTL2, TAGLN, TANC1, TBX2, TCAIM, TCF4, TENT5A, TESC, THBS1, THBS4, THRB, THSD7A, THSD7B, TLCD2, TLE1, TLE2, TLN2, TMEM108, TMEM176B, TMEM273, TMEM51, TMOD1, TMOD3, TMTC1, TNC, TNFAIP8, TNFRSF21, TNS2, TNS3, TNXB, TRABD2B, TRAM2, TRERF1, TRIM2, TRPC4, TSHZ2, TSPAN14, TSPAN9, TTLL7, TWIST2, TXNDC11, UBASH3B, UGCG, UNC5C, UPB1, USP53, UTRN, VEGFA, VGLL3, VIPR1, VIPR2, VSTM4, WBP1L, WNT5B, ZBTB46, ZDHHC14, ZEB1, ZEB2, ZFHX3, ZNF331, ZNF385D, ZNF423, ZNF521, ZNRF2
